Paper: PMC7607178
Gene lists read by software from the paper's tables and supplementary files (Rummagene). Names were converted to human gene symbols, whatever the organism studied; row order is not kept.

Column: MOL2-14-2759-s008.docx-6-Gene
Caption: with DNA methylation and gene expression data were detailed in Table 1 and Table **S1**  Table S1. Demographic and clinical characteristics of early‐stage NSCLC patients with gene expression data derived from TCGA. Table S2. Annotation information for 96 CpG probes located in TRIM27. Table S3. Results of association analysis of 96 DNA methylation probes of TRIM27 in LUAD samples. Table S4. Results of association analysis of 96 CpG probes of TRIM27 in LUSC samples. Table S5. Results of proportional hazards test for 96 CpG probes of TRIM27 in LUSC samples. Table S6. Comparison of smoking‐related characteristics of former and current smokers between early‐stage LUAD and LUSC. Table S7. Results of genome‐wide methylation transcription analysis of 29 genes significantly associated with cg05293407 in TCGA LUSC samples  Click here for additional data file
Genes (28): BAG6, CCL4L2, CDH19, CLEC4F, CMTM5, CT55, DIS3L2, DUXA, GAS2, GBX1, GJC3, HACE1, IZUMO2, NAALAD2, NKX6-2, OR56A3, RNF5, SIRPG, SPMIP5, TBX22, TCEAL5, TRIM39, UFL1, UGT3A1, USP26, ZNF184, ZSCAN12, ZSCAN26
